Source: Rummagene, which extracts columns of genes from supplementary tables. Genes are given as human symbols even where the study used another organism, and not in the table's order.

Genes (10): CCR6, CD14, CD19, CD4, CD86, CXCR3, CXCR5, ICOS, IL7R, NCAM1
Column: 41467_2025_63638_MOESM1_ESM.pdf-4-Antigen

Genes (10): CCR4, CCR6, CCR7, CD4, CXCR3, CXCR5, FOXP3, ICOS, IL7R, TNFRSF1B
Column: 41467_2025_63638_MOESM1_ESM.pdf-6-Antigen

Genes (5): CD14, CD19, CD4, FCGR1A, NCAM1
Column: 41467_2025_63638_MOESM1_ESM.pdf-7-Antigen

Genes (6): CCL2, CCL3, CRP, CXCL8, CXCL9, IDO1
Column: 41467_2025_63638_MOESM7_ESM.xlsx-Figure1_SFigure1_SFigure2-Analyte

Genes (17): CCL2, CCL3, CCL4, CCL5, CRP, CXCL10, CXCL11, CXCL8, CXCL9, ICAM1, IDO1, IL10, IL18, IL21, TNFRSF11B, TNFRSF1B, TNFSF10
Column: 41467_2025_63638_MOESM7_ESM.xlsx-Figure1B-Unnamed_0

Genes (5): CCL2, CXCL8, IL10, IL6, TNF
Column: 41467_2025_63638_MOESM7_ESM.xlsx-SFigure4C-Cytokine

Paper: PMC12485045
